Paper: PMC10002689 (part 1 of 2)
Source: Rummagene, which extracts columns of genes from supplementary tables. Genes are given as human symbols even where the study used another organism, and not in the table's order.

Column: media-2.xlsx-Sheet1-gene
Caption: sufficient cell numbers for testing (basal, suprabasal, intermediate, secretory I, secretory II, Fig. 3c, **Supplementary Data File 1**)
Genes (1001): ABCA13, ABCC1, ABHD2, ABHD3, ABHD5, ACER3, ACKR3, ACOT2, ACSL1, ACTN1, ADA, ADAMTS1, ADAMTSL5, ADCK5, ADGRE5, ADGRF4, ADGRG6, ADH1C, ADH7, ADIRF, ADM, AFMID, AGA, AGPS, AGR3, AHNAK2, AKR1B10, AKR1C1, AKR1C3, ALAS1, ALDH1A1, ALDH3A1, ALDH9A1, ALKBH2, ALOX15, ALOX15B, ALPL, AMD1, AMOT, AMOTL2, ANKRD18B, ANKRD35, ANKRD36C, ANKRD37, ANKRD65, ANOS1, ANPEP, ANXA1, ANXA10, ANXA2, AP1S3, APOD, APOL1, AQP3, AQP5, ARG2, ARHGAP23, ARHGAP29, ARHGEF5, ARID5B, ARL4A, ARL4D, ARRDC4, ARSJ, ASAP1, ASCL2, ASS1, ATF3, ATL1, ATP10B, ATP12A, ATP13A4, ATP2C2, ATP6V1B1, ATP6V1C2, AUTS2, AVPI1, AXIN2, B3GNT5, B3GNT6, B3GNT7, B3GNT8, B9D1, BAALC, BAK1, BAP1, BARD1, BAX, BBOX1, BCAM, BCAR3, BCAS1, BCAS4, BCL11A, BCO2, BEND5, BEX2, BHLHE41, BIRC3, BLNK, BMP1, BMP3, BMPR1B, BPGM, BPIFB1, BST2, BTG2, BTN3A2, C12orf75, C1D, C9orf152, CA12, CABIN1, CALD1, CALML3, CAMK1D, CAPN8, CAPN9, CAPNS2, CAPS, CASTOR1, CAV1, CAVIN2, CAVIN3, CBLB, CBLC, CCDC106, CCDC190, CCDC60, CCDC71, CCN1, CCN2, CCND2, CCND3, CCNO, CD109, CD24, CD302, CD40, CD68, CD74, CD82, CDC42BPA, CDC42EP1, CDC42EP3, CDC42EP4, CDCA7, CDCA7L, CDH13, CDH26, CDIN1, CDIP1, CDKN1A, CDKN1C, CDKN2A, CDKN2AIP, CEP112, CEP68, CERS3, CERS6, CES2, CETN2, CFD, CFL2, CFTR, CHKA, CHL1, CHMP1B, CHP2, CHRNB1, CHST4, CIMAP1B, CITED2, CLCA2, CLCA4, CLCF1, CLDN1, CLDN10, CLDN23, CLDN3, CLDN7, CLIC3, CLMB, CLU, CNTN1, CNTNAP2, COL12A1, COL7A1, COMP, COPG2, CORO1C, CPD, CPE, CPNE8, CPPED1, CRABP2, CRACR2A, CREB3L4, CRIP1, CRIP2, CRIPT, CROCC, CROT, CRY1, CRYAB, CRYL1, CSRNP1, CSRP2, CST3, CSTA, CTNNBIP1, CTPS1, CTSF, CX3CL1, CXCL1, CXCL14, CXCL17, CXCL2, CXCL6, CXCL8, CXXC5, CYB5A, CYB5R2, CYBA, CYBRD1, CYP1B1, CYP26A1, CYP2C18, CYP2F1, CYP2J2, CYP2S1, CYP4B1, CYSRT1, CYSTM1, DAPK1, DAPL1, DBN1, DCBLD1, DDAH2, DDIT3, DDIT4, DDX11, DDX60, DDX60L, DEFB1, DEGS1, DEGS2, DENND2C, DENND4C, DHRS9, DHX35, DKK3, DLG3, DLK2, DMD, DMRTA1, DNAJC22, DNASE1L3, DOLK, DRC11, DRC9, DSC2, DSC3, DSE, DSG3, DUOXA1, DUSP1, DUSP14, DUSP2, DUSP6, DYNC2H1, EAF2, ECE1, ECM1, ECT2, EDIL3, EDN1, EDN2, EEF2K, EFEMP1, EFEMP2, EGLN2, EGR1, EGR2, EGR3, EIF4EBP3, ELAPOR1, ELF3, ELOB, EMB, EML3, EMP1, EMP2, EMP3, EPAS1, EPHB6, EPHX2, EPHX3, EPS8L1, EPSTI1, ERBB3, ERMP1, ERO1A, ESYT2, ETS2, ETV3, EVA1C, EXPH5, EYA4, F2RL1, F3, FA2H, FABP5, FADS1, FADS2, FAF1, FAM110C, FAM171B, FAM3B, FAM43A, FAN1, FARP1, FAS, FBLIM1, FBLN2, FBXO32, FBXO6, FCGRT, FCMR, FERMT2, FGFR2, FHDC1, FHIT, FHL1, FHL2, FHL3, FIGNL1, FILIP1L, FKBP2, FKBP5, FLRT3, FMN1, FMO3, FN3K, FOLR1, FOSL1, FOXA3, FOXN3, FOXP2, FRMD8, FRRS1, FSCN1, FST, FSTL3, FUCA2, FUOM, FUT2, FUT3, FUT6, FXYD3, FYB1, FYB2, FZD6, GABARAPL1, GADD45A, GALNT18, GALNT6, GAN, GATM, GBP1, GBP2, GBP4, GCLC, GCNT2, GDF15, GFER, GFOD1, GGT6, GJB2, GK, GLIPR1, GLIPR2, GNAL, GPC3, GPC4, GPR157, GPR160, GPR161, GPRC5B, GPX2, GPX3, GRHL3, GRN, GRTP1, GSTA1, GSTM1, GSTM3, GSTM4, GSTO2, GUCY1A1, GULP1, H1-3, HACD2, HAS3, HBEGF, HCAR2, HCLS1, HELLS, HERC6, HK2, HLA-DMA, HLA-DPB1, HLA-DQB1, HLA-DRA, HLA-DRB1, HLA-F, HMGA2, HNMT, HOOK1, HPGD, HSD17B1, HSH2D, HSPA2, HSPA4L, HSPB8, ICA1, ICAM3, ICAM4, ID2, ID3, IFFO2, IFI27, IFI44, IFI44L, IFI6, IFIT1, IFIT2, IFIT3, IFITM1, IFRD1, IFT74, IGFBP3, IGFBP4, IGFBP5, IGFBP6, IGFBP7, IL17RE, IL20RB, IL27RA, IL33, IMPA2, IMPDH1, INAFM1, INHBB, INPP1, INPP4B, INSIG1, INSR, IPPK, IQCE, IRAG2, IRAK3, IRF1, IRF5, IRF6, IRF7, IRX3, ISG15, ISL1, ISYNA1, ITGA6, ITPKC, ITPRIPL2, IVL, IVNS1ABP, JOSD1, JPT2, KANK1, KCNK1, KCNS3, KCP, KCTD11, KCTD12, KDM6B, KIF13B, KIF22, KITLG, KLF10, KLF13, KLHL5, KLK10, KLK11, KLK14, KRT14, KRT15, KRT17, KRT23, KRT4, KRT5, KRT6A, KRT6B, KRT7, KRT8, KYNU, LAMC2, LARGE2, LAYN, LBH, LETM2, LGALS7, LGALS9B, LHFPL6, LIF, LIG3, LIME1, LMCD1, LMO4, LMTK3, LNPEP, LOX, LOXL4, LPAR6, LPCAT4, LRP11, LRRC26, LSP1, LTB4R2, LTC4S, LY6E, LYPD2, LYPD3, MAB21L4, MAFB, MAFF, MAL2, MALL, MAML2, MAOA, MAP1LC3A, MAP3K14, MAP3K8, MARCHF3, MARCKS, MARCKSL1, MARK1, MB, MBOAT2, MCIDAS, ME3, MED24, MED6, MEIS2, MESP1, MFAP2, MFGE8, MGAT4A, MGLL, MIA, MLLT3, MLPH, MMP1, MMP13, MMP14, MMP28, MORN2, MRTFB, MS4A8, MSLN, MT1X, MTG2, MTLN, MTX3, MUC15, MUC16, MUC4, MUC5AC, MX1, MX2, MYC, MYH14, MYL9, MYLK, MYO1B, MYO5A, NCF2, NCOA7, NCS1, NDFIP2, NEDD9, NET1, NFIB, NFIC, NFIX, NFKBIA, NICOL1, NKX2-1, NMU, NPL, NPM2, NPNT, NQO1, NR1D1, NR4A1, NR4A2, NR4A3, NRG1, NRG4, NRIP1, NRP1, NSDHL, NSG1, NSUN5, NSUN7, NTN1, NUAK1, NUDT14, NUDT8, NUPR1, OAS1, OAS2, OAS3, OBSL1, OCIAD2, ODC1, ODF2, OGFRL1, OLFM2, OLFML2A, OVOL1, P2RY2, P4HA2, PALLD, PAQR4, PARP16, PCBD1, PCDH20, PCLO, PCP4L1, PDE4DIP, PDLIM4, PDPN, PDZK1IP1, PECAM1, PELI1, PER2, PFKFB3, PGCKA1, PHF23, PHGDH, PHLDA1, PHLDA2, PHLDB2, PHYHD1, PHYHIP, PI3, PID1, PIM1, PINLYP, PIP5K1B, PITX1, PKIB, PKP1, PKP2, PLAAT3, PLAC8, PLAT, PLAU, PLAUR, PLCB4, PLCE1, PLCXD2, PLEKHG1, PLIN2, PLK3, PLPP3, PLTP, PLXNA2, PM20D2, PMAIP1, PMEPA1, PMM1, PNP, POLA2, POLH, PON2, PORCN, PPM1K, PPP1R12B, PPP1R14C, PPP1R16A, PPP1R37, PPRC1, PRAF2, PRDX1, PRKAA2, PRKAG2, PRKX, PROM1, PROM2, PRR15L, PRSS23, PSAT1, PSCA, PSMB9, PTGES, PTGR1, PTHLH, PTK6, PTN, PTPRE, PTTG1, PTTG1IP, PUSL1, PYCR1, QNG1, RAB27B, RAB31, RAB32, RAB3D, RAET1E, RAET1G, RANBP17, RAP2B, RARB, RASD1, RASSF6, RASSF9, RBBP9, RBMS3, RBMXL1, RBP1, REC8, REEP6, RELB, RERG, RGMA, RGS10, RGS12, RGS3, RHBDF1, RHBDL1, RHOB, RHOBTB3, RHOD, RHOQ, RIC1, RIC3, RIGI, RIMS1, RNF128, RNF130, RNF168, RNF207, RNF39, RORA, RPIA, RPS2, RPS27L, RTL8B, RTP4, S100A10, S100A16, S100A2, S100A4, S100A6, S100A8, S100A9, S100P, SAA1, SACK1A, SACK1D, SAMD9, SAMD9L, SAMHD1, SCD, SCD5, SCEL, SCGB1A1, SCGB3A1, SCIN, SCNN1B, SCPEP1, SDCBP2, SEC14L2, SELENBP1, SELENOP, SEMA3A, SEMA3C, SERINC2, SERPINA1, SERPINB1, SERPINB2, SERPINB3, SERPINB4, SERPINB5, SERPINF1, SERPING1, SERTAD4, SEZ6L2, SFN, SGK1, SH3BP5, SIDT1, SIPA1L2, SIRAL1, SIRAL2, SIX1, SLC12A2, SLC13A2, SLC15A2, SLC16A1, SLC16A5, SLC16A7, SLC16A9, SLC25A23, SLC25A25, SLC25A33, SLC26A2, SLC27A2, SLC27A3, SLC27A5, SLC33A2, SLC38A5, SLC39A2, SLC40A1, SLC43A3, SLC44A3, SLC51A, SLC6A14, SLC6A20, SLC6A6, SLC7A4, SLC7A5, SLC9D1, SLCO4C1, SLFN11, SLITRK6, SLURP2, SMG9, SMIM31, SMIM8, SNCA, SNCG, SNX31, SOCS3, SORL1, SORT1, SOX7, SPDEF, SPHK1, SPOCK3, SPON2, SPR, SPRR1A, SPRR1B, SPTBN2, SPTSSB, SQLE, SSH3, ST3GAL1, ST3GAL3, ST6GALNAC1, STARD10, STAT1, STEAP1, STEAP2, STEAP4, STIM2, STK17A, STK38L, STMN3, STRA6, SULF2, SULT1A1, SULT1E1, SUSD2, SUSD4, SVIL, SYBU, SYNE4, SYNPO2, SYT8, SYTL2, SYTL4, SYTL5, TACC1, TAGLN, TCF4, TCF7L1, TCN1, TCN2, TCOF1, TCP11L2, TEAD2, TENM2, TENM4, TENT5A, TERT, TFF3, TFPT, TFRC, TGFB1, TGFB2, TGIF2, TGM1, THBD, TIMP3, TINCR, TLE3, TLR5, TM4SF1, TM7SF2, TMEM128, TMEM150C, TMEM184A, TMEM185A, TMEM213, TMEM220, TMEM25, TMEM265, TMEM37, TMEM40, TMEM45A, TMEM45B, TMEM79, TMEM97, TMEM98, TMPO, TMPRSS11D, TMPRSS4, TMSB10, TMT1A, TNC, TNFAIP3, TNFRSF12A, TNFRSF18, TNIK, TNNT3, TNS1, TNS4, TOM1L2, TP53INP2, TPM1, TPST1, TPST2, TRAK2, TRAPPC8, TRIB1, TRIM29, TRIP10, TSC22D1, TSC22D3, TSPAN1, TSPAN3, TSPAN4, TSPAN5, TSPAN8, TTC7A, TUBA1A, TUBB2A, TUFT1, TXN, UCP2, UGDH, UGT1A6, UGT1A7, UPK3B, UPP1, USP31, VDR, VEGFA, VGLL1, VILL, VLDLR, VMO1, VSIR, VSNL1, VSTM2L, VWA5A, WFDC2, WIPI1, WNK2, WNT4, XAF1, XPR1, XRRA1, YBEY, ZC3H12C, ZFP36, ZFP36L1, ZFP36L2, ZMAT3, ZNF385A, ZNF518B, ZNF561, ZNF704, ZNF750, ZNF766, ZNF846, ZSCAN18, ZSWIM6

Column: media-3.xlsx-basal-gene
Genes (551): ABCC3, ACKR3, ACOT11, ACP5, ADA, ADAMTS1, ADAMTSL5, ADAP2, ADGRF4, ADGRL3, ADORA2B, AFAP1L2, AGMO, AJUBA, AK4, AKR1B10, ALDH3A1, ALDH4A1, ALOX15B, AMIGO2, AMOTL1, ANGPTL2, ANGPTL4, ANKH, ANKRD29, ANOS1, ANXA10, ANXA8, ANXA8L1, APCDD1, APOC1, APOE, ARHGAP10, ARHGAP22, ARHGAP25, ARHGEF4, ARK2C, ARL4C, ARL4D, ARTN, ASCL2, ASPHD1, ASS1, ATP13A4, ATP1B3, ATP8B3, AXL, BCAM, BCL11B, BCL2L10, BCO2, BHLHE41, BMP1, BMP7, BNC1, BOC, BRINP1, C14orf132, C1QTNF12, C1S, C6orf141, C8orf58, CA12, CA2, CACNB4, CALD1, CALML3, CAMK4, CAMP, CARD18, CAV1, CAVIN1, CAVIN3, CCDC3, CCL20, CCL5, CCND2, CD109, CD44, CD52, CDCA7, CDH11, CDH13, CDH22, CDH3, CDH6, CEMIP, CERCAM, CERS3, CFAP251, CHI3L1, CISH, CLCA2, CLCN1, CLEC7A, CLIP2, CLMB, CMTM3, CNTNAP2, COL12A1, COL16A1, COL17A1, COL18A1, COL27A1, COL4A2, COL4A6, COL7A1, COL8A1, COMP, COPZ2, CPA4, CPE, CRABP2, CRLF1, CRMP1, CRTAP, CRYAB, CSPG4, CSTA, CXCL14, CYP1B1, CYP24A1, CYP26A1, CYP2S1, CYP2W1, CYYR1, DAPK2, DAPL1, DDIT4, DEPDC7, DHDH, DKK3, DLC1, DLK2, DLL1, DLX2, DLX3, DNASE1L3, DSC3, DSG3, DST, DUSP2, DUSP7, ECM1, ECRG4, EDDM13, EDIL3, EDN2, EDNRA, EFEMP1, EFEMP2, EFNB1, EFNB3, EFS, EGFL6, EGFL7, EHD2, EHD3, ELN, EMP3, EPB41L2, EPHB2, EPHB6, ERG, ERVMER34-1, ETNK2, ETV4, EVPLL, FAM110C, FAM20A, FANCE, FAT2, FBLN1, FBLN2, FBXO17, FERMT1, FEZ1, FGF1, FGFBP1, FGFR3, FHL1, FHL2, FHL3, FHOD3, FIBIN, FJX1, FKBP10, FLNA, FLRT2, FMOD, FOXE1, FOXN1, FOXQ1, FRMD6, FRRS1, FSCN1, FSIP2, FST, FSTL3, FXYD5, FYB1, G0S2, GABRE, GAL3ST4, GALNT14, GALNT5, GATA3, GDPD2, GHR, GJA1, GJB2, GJB3, GJB6, GLS2, GNG11, GPC2, GPC3, GPNMB, GPR155, GPR15LG, GPX2, GSDME, HACD1, HAS2, HAS3, HBEGF, HCAR3, HEG1, HEY2, HMCN1, HOPX, HOXA5, HPGD, HR, HRH1, HS3ST3B1, HSD17B1, HSPB3, HSPB8, HTRA1, ICAM4, IFITM10, IFNE, IGFBP3, IGFBP6, IGFBP7, IL11, IL16, IL1A, IL1B, IL1R2, IL1RAP, IL1RN, IL20RB, IL27RA, IL2RB, IL31RA, IL33, IL36G, IL6R, INKA1, IRS1, ISLR, ITGA5, ITGA6, ITGB2, JAG2, KCNJ15, KCNJ16, KCNJ5, KCNN4, KCTD15, KIRREL1, KLHL13, KLHL4, KLK1, KMO, KRT13, KRT14, KRT15, KRT17, KRT31, KRT5, KRT6A, KRT75, LAD1, LAMA3, LAMB1, LAMB3, LAMC2, LARGE2, LCE1C, LEF1, LETM2, LFNG, LGALS1, LGALS7, LGALS7B, LGR6, LHFPL6, LHX6, LIMS2, LOXL1, LOXL4, LRRC8C, LTB4R, LTB4R2, LTBP2, LTBP4, LURAP1, LUZP2, LYLDT1, LZTS1, MAOB, MAP2, MARVELD1, MCAM, MDGA1, MEGF6, MFGE8, MLKL, MMP1, MMP10, MMP11, MMP13, MMP2, MMP28, MN1, MPP2, MPPED2, MRC2, MROH2A, MTMR11, MXRA5, MYC, MYLK, NAB2, NCOR2, NCS1, NECTIN1, NEXN, NFASC, NGFR, NHLH2, NKX2-8, NLRP1, NNAT, NPL, NPW, NRG1, NRG2, NRM, NSG1, NTF3, NTF4, NUAK1, NUDT11, OBSCN, OLFM2, OPN3, P2RY1, P3H2, PADI3, PAK6, PALMD, PAPLN, PAQR7, PARD6G, PCP4L1, PDGFA, PDPN, PHLDA1, PHLDB1, PHLDB2, PHYHIP, PID1, PIK3R1, PIP4P2, PKIA, PKP1, PLA2G4F, PLAC9, PLAT, PLCD3, PLCD4, PLCXD2, PLEKHA4, PLIN2, PLP2, PLTP, PLXDC1, PNLIPRP3, PODNL1, POU3F1, PPM1M, PPM1N, PPP1R18, PRICKLE1, PRNP, PROC, PROCR, PROSER2, PSAPL1, PTCHD4, PTGS1, PTHLH, PTK2B, PTPN14, PTPRS, PTPRZ1, PTTG1, PXDC1, RAB30, RAB7B, RAC2, RAET1G, RBBP8, RBP1, RBP7, RGMA, RGS20, RHOBTB2, RIN1, ROBO2, RYR1, S100A12, S100A2, S100A3, S100A8, S100A9, S1PR5, SCARA3, SDC2, SDK2, SEC14L2, SEMA5A, SEMA6A, SERPINB13, SERPINE1, SERPINE2, SERPINH1, SESN3, SFN, SH3BP1, SH3TC1, SHB, SIRPA, SLC12A8, SLC16A1, SLC16A4, SLC1A3, SLC22A3, SLC25A43, SLC2A9, SLC35F2, SLC35G2, SLC37A2, SLC38A4, SLC38A5, SLC40A1, SLC43A3, SLC47A1, SLC6A15, SLC7A5, SLC7A8, SLC9A9, SMIM3, SMYD5, SNAI2, SNCA, SNCG, SNX31, SORCS2, SOSTDC1, SOX15, SOX6, SOX7, SPARC, SPHK1, SPINK5, SPMIP8, SPOCK3, SPON2, SPRR1B, SPTBN5, SRRM3, ST3GAL5, ST6GALNAC2, ST8SIA1, STAR, STARD5, STAT4, STK32A, STMN3, SUGCT, SULT1E1, SYNPO, SYNPO2, SYT12, TENM2, TGFB1, TGFB1I1, TGFB2, TGFBI, TGFBR3, TGM1, THBD, THSD1, TIMP3, TINAGL1, TINCR, TLL2, TMPRSS11A, TMPRSS11F, TNC, TNFRSF11B, TNFRSF6B, TNFSF11, TNFSF15, TNIK, TNS1, TNS3, TNS4, TP53AIP1, TP63, TP73, TPM2, TPRG1, TREM2, TSHZ3, TSLP, TSPAN4, TSPAN7, TUBA4A, TUBB6, UGT1A6, UGT1A7, UPP1, USH1G, VDR, VGLL3, VSNL1, WDR91, WFDC5, WNT10A, WNT3A, WNT4, XDH, ZBED2, ZBTB16, ZP3

Column: media-3.xlsx-basal_proliferating-gene
Genes (744): ABCC3, ABTB3, ACKR3, ADA, ADAMTS1, ADAMTSL5, ADGRF4, ADORA2B, AFAP1L2, AJUBA, AK4, AKR1B10, ALDH3A1, ALDH4A1, ALOX15B, AMIGO2, AMOTL1, ANGPTL2, ANKH, ANKRD18B, ANLN, ANO1, ANXA10, ANXA8, ANXA8L1, APCDD1, APOBEC3B, APOC1, APOE, ARHGAP10, ARHGAP11A, ARHGAP22, ARHGAP33, ARHGEF39, ARK2C, ARL4D, ARTN, AS3MT, ASCL2, ASF1B, ASPHD1, ASPM, ATAD2, ATAD5, ATP1B3, ATP8B3, AUNIP, AURKA, AURKB, AXL, BCAM, BCL11B, BCL2L10, BCO2, BIRC5, BLM, BMP1, BMP7, BRCA1, BRCA2, BRINP1, BRIP1, BUB1, BUB1B, C14orf132, C1QTNF12, C1S, C5, C5orf34, C6orf141, C8orf88, CA12, CA2, CALD1, CALML3, CAMK4, CAMP, CARD18, CAV1, CAVIN1, CAVIN3, CBR3, CCDC150, CCDC18, CCDC3, CCL26, CCN3, CCNA2, CCNB1, CCNB2, CCNE2, CCNF, CCSAP, CD109, CD320, CD44, CD52, CDC20, CDC25A, CDC25B, CDC25C, CDC45, CDC6, CDC7, CDCA2, CDCA3, CDCA4, CDCA5, CDCA7, CDCA7L, CDCA8, CDH13, CDH6, CDK1, CDK2, CDKN3, CDT1, CEMIP, CENPA, CENPE, CENPF, CENPH, CENPI, CENPK, CENPL, CENPM, CENPN, CENPO, CENPP, CENPU, CENPW, CEP152, CEP55, CERCAM, CERK, CERS3, CHAF1A, CHAF1B, CHEK1, CHEK2, CHI3L1, CHTF18, CIP2A, CISH, CIT, CKAP2, CKAP2L, CKS1B, CKS2, CLCA2, CLCN1, CLSPN, CMTM3, CNTNAP2, COL12A1, COL17A1, COL18A1, COL27A1, COL4A2, COL4A6, COL7A1, COMP, COPZ2, CORO1A, CPAP, CRABP2, CRLF1, CRMP1, CRYAB, CSPG4, CTSV, CXCL14, CYP1B1, CYP24A1, CYP26A1, CYP2W1, CYYR1, DAPK2, DAPL1, DCLRE1B, DDIAS, DEPDC1, DEPDC1B, DEPDC7, DHDH, DHFR, DIAPH3, DKK3, DLGAP5, DLK2, DLX3, DNA2, DNAJC9, DNASE1L3, DONSON, DSC3, DSCC1, DSG3, DSN1, DST, DTL, DTYMK, DUSP2, DUSP7, E2F1, E2F2, E2F7, E2F8, ECHDC3, ECM1, ECT2, EDDM13, EDIL3, EDN2, EFNB1, EFS, EGFL7, EHD2, ELN, EME1, EMP1, EPB41L2, EPHB6, ERCC6L, ERG, ERVMER34-1, ESCO2, ESPL1, ETNK2, ETV1, ETV4, ETV5, EVPLL, EXO1, EZH2, F12, FABP5, FADS2, FAM111B, FAM20C, FANCA, FANCB, FANCD2, FANCE, FANCG, FANCI, FAT2, FBLN1, FBLN2, FBXO17, FBXO5, FEN1, FERMT1, FEZ1, FGF1, FGFBP1, FGFR3, FHL1, FHL3, FIBCD1, FIBIN, FIGNL1, FIRRM, FKBP10, FLNA, FLRT2, FMOD, FOXE1, FOXI1, FOXM1, FOXN1, FOXQ1, FSCN1, FST, FXYD5, FXYD6, FYB1, G0S2, GAL3ST4, GALNT14, GALNT5, GAS2L3, GBP6, GDPD2, GGH, GHR, GINS1, GINS2, GINS3, GINS4, GJA1, GJB2, GJB3, GLS2, GMNN, GNLY, GPC2, GPC3, GPNMB, GPR15LG, GPR20, GPSM2, GTSE1, H1-1, H1-3, H1-4, H1-5, H2AC11, H2AC12, H2AC13, H2AC14, H2AC16, H2AC20, H2AC21, H2AC4, H2AX, H2AZ1, H2BC9, H3C10, H3C2, H3C3, H3C4, H3C7, H3C8, H4C3, H4C4, H4C6, HACD1, HAS2, HAS3, HASPIN, HBEGF, HCAR3, HELLS, HEY2, HJURP, HMCN1, HMGB2, HMGN2, HMMR, HMSD, HOPX, HOXA5, HPGD, HR, HROB, HSPB3, HSPB8, HTRA1, IGF2, IGFBP6, IKBIP, IL11, IL16, IL1B, IL1R2, IL1RN, IL20RB, IL27RA, IL2RB, IL36G, INCENP, INKA1, IQGAP3, ISLR, ITPRIPL1, JAG2, KCNJ15, KCNJ5, KCNK7, KCNN4, KCTD15, KHK, KIF11, KIF14, KIF15, KIF18A, KIF18B, KIF20A, KIF20B, KIF22, KIF23, KIF24, KIF2C, KIF4A, KIFC1, KIRREL1, KIT, KLHL4, KLK1, KLRG2, KNL1, KNSTRN, KNTC1, KPNA2, KRT13, KRT14, KRT15, KRT16, KRT17, KRT31, KRT5, KRT6A, KRT75, LAD1, LAMA3, LAMB1, LAMB3, LARGE2, LCE1C, LEF1, LETM2, LGALS1, LGALS7, LGALS7B, LGR6, LHFPL6, LHX6, LIG1, LIMS2, LKAAEAR1, LMNB1, LOXL1, LOXL4, LRP8, LRR1, LRRC8C, LTB4R, LTB4R2, LUZP2, LY6D, LYLDT1, LYPD3, LYPD5, LZTS1, MAD2L1, MARVELD1, MASTL, MCAM, MCM10, MCM2, MCM3, MCM4, MCM5, MCM6, MCM7, MCUB, MDGA1, MEGF6, MELK, MKI67, MMP1, MMP10, MMP13, MMP2, MMP28, MND1, MPP2, MRC2, MROH2A, MT2A, MTBP, MTFR2, MXD3, MXRA5, MYBL1, MYBL2, MYC, NCAPD2, NCAPD3, NCAPG, NCAPG2, NCAPH, NCOR2, NDC1, NDC80, NECTIN1, NEIL3, NEK2, NETO2, NEURL1B, NGFR, NHLH2, NMU, NNAT, NPL, NPW, NREP, NRG1, NRGN, NRM, NSG1, NUDT1, NUDT11, NUF2, NUP210, NUSAP1, OAF, OIP5, OLFM2, ORC1, ORC6, P2RY1, P3H2, PADI3, PARD6G, PARPBP, PBK, PCLAF, PCNA, PCP4L1, PCSK9, PDPN, PGLYRP3, PHF19, PHLDB2, PHYHIP, PID1, PIF1, PIMREG, PKMYT1, PKP1, PLA2G4F, PLAC9, PLAT, PLCD4, PLCXD1, PLCXD2, PLIN2, PLK1, PLK4, PLP2, PNLIPRP3, POC1A, PODNL1, POGLUT2, POLD1, POLE, POLE2, POLQ, POU3F1, PPP1R18, PRC1, PRDM5, PRIM1, PROCR, PRR11, PSAPL1, PSMC3IP, PSRC1, PTGS1, PTTG1, RAB3D, RAB7B, RACGAP1, RAD51, RAD51AP1, RAD54B, RAD54L, RAET1L, RBBP8, RBL1, RBP7, RDM1, RECQL4, REEP2, RELT, RFC2, RFC3, RFC4, RFC5, RGMA, RGS20, RHOBTB2, RIN1, RMI2, ROBO2, RPL39L, RRM1, RRM2, RUMY2, RYR1, S100A12, S100A2, S100A3, S100A8, S100A9, S1PR5, SAC3D1, SAPCD2, SASS6, SCARA3, SCD, SDC2, SDK2, SEC14L2, SEMA5A, SEMA6A, SERPINB13, SERPINB4, SERPINE1, SERPINE2, SFN, SGO1, SGO2, SH3BP1, SHCBP1, SHMT1, SIRPA, SKA1, SKA2, SKA3, SLC12A8, SLC16A1, SLC19A1, SLC1A3, SLC22A3, SLC25A43, SLC29A1, SLC35F2, SLC35G2, SLC37A2, SLC38A4, SLC38A5, SLC39A2, SLC43A3, SLC47A1, SLC6A15, SLC7A5, SLC7A8, SMC2, SMC4, SMIM10, SMTN, SNAI2, SNCA, SNCG, SNX31, SORCS2, SOX15, SOX7, SPAG5, SPARC, SPC24, SPC25, SPHK1, SPINK5, SPOCK3, SPRR1A, SPRR1B, SPRR2A, SPRR2D, SPRR5, SPTBN5, SRRM3, STAR, STAT4, STIL, STMN1, STMN3, SUGCT, SULT1E1, SUV39H1, SYNPO2, TACC3, TCF19, TEDC2, TENM2, TGFB1, TGFB1I1, TGFBI, TGM1, THBD, THSD1, TICRR, TIMELESS, TIMP3, TINAGL1, TINCR, TIPE1, TK1, TMEM106C, TMEM97, TMPO, TMPRSS11A, TMPRSS11F, TNC, TNFRSF11B, TNFSF11, TNS1, TNS3, TNS4, TONSL, TOP2A, TP53AIP1, TP63, TP73, TPRG1, TPX2, TRAIP, TREM2, TRIP13, TROAP, TSLP, TSPAN4, TSPAN7, TTF2, TTK, TUBA1B, TUBA4A, TUBB, TUBB6, TYMS, UBE2C, UBE2S, UBE2T, UGT1A7, UHRF1, ULBP2, UNG, UPP1, USH1G, VDR, VSNL1, WDHD1, WDR62, WDR76, WFDC5, WNT10A, WNT3A, WNT4, XRCC2, XRCC3, XYLB, ZBED2, ZBTB16, ZGRF1, ZNF367, ZNF519, ZNF695, ZNF724, ZP3, ZWILCH, ZWINT

Column: media-3.xlsx-suprabasal-gene
Genes (387): ABCC3, ABHD6, ABTB3, ACKR3, ADA, ADAMTS1, ADAMTSL5, ADCY7, ADGRF4, ADGRG6, ADH7, ADORA2B, AFAP1L2, AKR1B10, AKR1C1, AKR1C2, ALDH3A1, ALDH3B2, ALOX15B, AMOTL1, ANGPTL4, ANKH, ANKK1, ANO1, ANXA10, ANXA8, ANXA8L1, APCDD1, APOC1, APOE, ARHGAP10, ARL4D, ARTN, ASCL2, ASPG, ATP13A4, ATP1B3, BBOX1, BCL11B, BMP1, BMP7, C1QTNF12, C8orf58, CA12, CA2, CALD1, CALML3, CAPNS2, CARD18, CAV1, CAVIN1, CCDC3, CCL20, CCL26, CCL5, CCN3, CCND1, CCND2, CD109, CD44, CD6, CDH13, CEMIP, CERS3, CHI3L1, CISH, CLCA2, CLCA4, CLCN1, COL12A1, COL17A1, COL27A1, COL4A6, COL7A1, COMP, CPA4, CRABP2, CRMP1, CRYAB, CSTA, CXCL10, CYP1B1, CYP26A1, CYP2C18, CYP2W1, CYP3A5, CYP4F3, DAPL1, DCLK1, DEFB1, DEPDC7, DHDH, DKK3, DLK2, DNASE1L3, DSC2, DSC3, DSG3, DUSP7, E2F2, ECHDC3, ECM1, EDDM13, EDIL3, EDN2, EFNB1, EFS, EGFL6, EGFL7, EHD2, ELN, EMP1, EPHB6, EPHX3, ERVMER34-1, F12, FABP5, FANCE, FAT2, FBLN1, FBXO17, FERMT1, FGFBP1, FGFR3, FLNA, FLRT2, FOXE1, FOXN1, FOXQ1, FRMD6, FRRS1, FSCN1, FXYD5, FYB1, GABRE, GAL3ST4, GALNT5, GBP6, GDPD2, GHR, GJA1, GJB2, GJB3, GJB5, GJB6, GLI2, GLS2, GNLY, GPC1, GPC3, GPNMB, GPR15LG, GPR20, GPX2, GRHL3, GSTA4, HAS2, HAS3, HCAR3, HES2, HEY2, HOPX, HOXA5, HPGD, HR, HYAL1, IGFBP6, IL1A, IL1B, IL1RN, IL20RB, IL36G, INKA1, ITPRIPL1, IVL, KCNJ5, KCNK7, KCNN4, KCP, KCTD15, KIRREL1, KLC3, KLF8, KLHL4, KLK1, KLRG2, KRT13, KRT14, KRT15, KRT16, KRT17, KRT31, KRT4, KRT5, KRT6A, KRT6B, LAD1, LARGE2, LCE1C, LETM2, LGALS1, LGALS7, LGALS7B, LHX6, LOXL4, LPAR5, LTB4R2, LURAP1, LUZP2, LY6D, LYLDT1, LYPD3, LZTS1, MAB21L3, MARVELD1, MDGA1, MEGF6, MKI67, MLKL, MMP1, MMP13, MMP28, MN1, MPPED2, MRC2, MT1X, MXRA5, MYC, MYEOV, NDRG1, NECTIN1, NEURL3, NFASC, NMU, NOTCH3, NPL, NPW, NRARP, NSG1, NUDT11, OAF, OASL, OCA2, OLFM2, P2RY1, P2RY2, P3H2, PADI1, PADI3, PAK6, PAPLN, PAQR7, PARD6G, PCP4L1, PCSK9, PDPN, PGLYRP3, PGLYRP4, PHLDB2, PHYHIP, PI3, PKP1, PLA2G4F, PLAT, PLCXD2, PNLIPRP3, PNPLA3, PODNL1, POU3F1, PRDM11, PRODH, PROM2, PSAPL1, PTGS1, PTTG1, RAB38, RAB3D, RAB7B, RAET1G, RAET1L, RAPGEFL1, RASGRP1, RGMA, RHOV, RIN1, RYR1, S100A10, S100A12, S100A14, S100A16, S100A2, S100A3, S100A7, S100A8, S100A9, S1PR5, SACK1A, SCD, SCEL, SDC1, SEC14L2, SEMA6A, SERPINA3, SERPINB1, SERPINB13, SERPINB2, SERPINB3, SERPINB4, SERPINB5, SERPINB7, SFN, SH3BP1, SLC22A3, SLC25A43, SLC35G2, SLC37A2, SLC38A4, SLC38A5, SLC39A2, SLC47A1, SLC7A4, SLC7A8, SLURP1, SLURP2, SNAI2, SNCG, SNX31, SOX15, SOX7, SPC24, SPHK1, SPINK5, SPOCK3, SPON2, SPRR1A, SPRR1B, SPRR2A, SPRR2D, SPRR2E, SPRR5, SPTBN5, SRRM3, SRXN1, STAT4, SUGCT, TCAF2, TCN1, TENM2, TGFB1I1, TGFBI, TGM1, TGM5, THBD, THSD1, TIMP3, TINCR, TMEM40, TMEM79, TMPRSS11A, TMPRSS11D, TMPRSS11F, TNC, TNFRSF11B, TNFSF11, TNS4, TP63, TRIM7, TROAP, TSLP, TUBA4A, TUBB6, UGT1A6, UGT1A7, UGT1A8, UPK1B, UPK3BL1, UPK3BL2, UPP1, USH1G, VDR, VGLL3, VSNL1, VTCN1, WFDC5, WNT10A, ZBED2, ZNF385A

Column: media-3.xlsx-intermediate-gene
Genes (273): A2ML1, ABCG2, ABTB3, ACKR3, ADA, ADAMTSL3, ADAMTSL5, ADGRF4, ADH7, AKR1B10, AKR1C2, ALDH3B2, ALOX15B, ANGPTL4, ANKK1, ANO1, ANXA10, ANXA8, ANXA8L1, APOBEC3A, AQP5, ARL4D, ARTN, ASB2, ASCL2, ASPG, ASS1, ATP12A, ATP13A4, ATP8B3, AXIN2, AXL, B3GNT6, B4GALNT2, BCL11B, BMP1, BMP7, BNIPL, C15orf62, CALML3, CALML5, CAPNS2, CCDC3, CCND1, CD36, CD44, CDC42EP5, CEACAM5, CERS3, CHP2, CLCA2, CLCA4, CLCN1, CLEC2B, CNGA1, COL4A6, CRABP2, CREB3L1, CSTA, CYP1B1, CYP26A1, CYP2B6, CYP2C18, CYP2F1, CYP2W1, CYP3A5, CYP4F12, CYP4F3, CYP4Z1, DAPL1, DBP, DEFB1, DHRS9, DLX5, DNASE1L3, DSC3, DSG3, DUOXA2, DUSP7, ECM1, EDDM13, EDIL3, EDN2, EFS, EGFL6, EGFL7, EHD2, EMP1, EPHX3, FAM3D, FAT2, FER1L6, FGFBP1, FGFR3, FOXA3, FOXE1, FOXN1, FOXQ1, FSCN1, FUT6, FYB1, GABRE, GABRP, GAL3ST4, GALNT5, GBP6, GCNT3, GJA1, GJB3, GJB6, GLI2, GNG4, GNLY, GPR15LG, GPR20, GPX2, GRHL3, GSTA1, GSTA4, HAPLN3, HCAR3, HEY2, HOXA5, HPGD, HYAL1, IGF2, IGFBP6, IL1B, IL1RN, IL20RB, IL36G, INKA1, IRAK2, IVL, KCNK7, KCP, KLHL4, KLRG2, KRT13, KRT16, KRT4, KRT5, KRT6A, KRT6B, LAD1, LDHD, LGALS7, LGALS7B, LHX6, LUZP2, LY6D, LYLDT1, LYPD3, MMP13, MMP28, MN1, MUC21, MXRA5, MYC, MYEOV, MYRF, N4BP3, NCCRP1, NECTIN1, NMU, NOTCH3, NPL, NRARP, NSG1, NUDT11, OAF, OCA2, OVOL1, PADI1, PADI3, PALM, PCDH20, PCP4L1, PGLYRP3, PGLYRP4, PHYHIP, PI3, PKP1, PLAT, PLAUR, PLCXD2, PODNL1, PPARG, PRKAR2B, PROM2, PSAPL1, RAB3D, RAB7B, RAET1L, RAPGEFL1, RASGRP1, RBP7, RERG, RGMA, RHOV, S100A12, S100A14, S100A2, S100A3, S100A7, S100A8, S100A9, S1PR5, SACK1A, SCEL, SCNN1B, SEMA6A, SERPINB10, SERPINB11, SERPINB13, SERPINB2, SERPINB3, SERPINB4, SERPINB7, SLC13A2, SLC16A9, SLC22A3, SLC37A2, SLC39A2, SNAI2, SNCG, SNX31, SPINK5, SPON2, SPRR1A, SPRR1B, SPRR2A, SPRR2D, SPRR2E, SPRR3, SPRR5, SRRM3, SUSD4, SVOPL, TCAF2, TCEA3, TCN1, TF, TGM5, THBD, TIMP3, TINCR, TLR5, TMEM40, TMEM63C, TMPRSS11A, TMPRSS11D, TMPRSS11F, TNC, TNNT3, TNS4, TP63, TRIM7, UGT1A6, UGT1A7, UGT1A8, UGT2A1, UPK1B, UPK3BL2, USH1G, VGLL3, VSIG10L2, VSNL1, VTCN1, WFDC5, WNT3A, ZNF467, ZNF750

Column: media-3.xlsx-secretory_1-gene
Genes (371): ABCC9, ABCG2, ABLIM3, ACE, ACSL5, ACTA1, ACTG2, ACY3, ADAM28, ADAMTSL3, ADGB, ADH1C, ADPRH, AKAP12, ALOX5, ALPL, ANLN, ANPEP, APOBEC3A, AQP5, ARHGDIB, ARHGEF38, ARMC3, ASB2, ASPG, ASS1, ATG9B, ATP12A, ATP2A3, ATP6V1B1, ATP6V1C2, AXIN2, AZU1, B3GALT5, B3GNT3, B3GNT6, B3GNT7, BCL2A1, BCL2L14, BPIFA1, BPIFA2, BPIFB1, BUB1, C11orf16, C15orf62, C16orf89, C2, C3, C4BPA, C7orf57, CAPN13, CAPN5, CAPN8, CCDC188, CCDC40, CCNO, CD38, CD55, CD83, CDC20B, CDC42EP5, CDHR4, CDK1, CDKN1C, CEACAM5, CEACAM6, CEACAM7, CENPI, CERCAM, CFAP126, CFAP157, CFAP161, CFAP206, CFAP299, CFAP46, CFAP47, CFAP61, CFAP74, CFAP90, CFAP95, CFAP99, CFI, CHL1, CHP2, CHRNA7, CHST4, CLCA2, CLCA4, CLCF1, CLDN10, CLDN22, CP, CRACR2B, CREB3L1, CROCC2, CRTAC1, CRYM, CSF3, CTSC, CX3CL1, CXCL1, CXCL17, CXCL3, CXCL8, CYBRD1, CYP1B1, CYP2A13, CYP2B6, CYP2C18, CYP2F1, CYP2J2, CYP4B1, CYP4Z1, DCDC1, DEGS2, DEPDC1, DEUP1, DHRS9, DNAH12, DNAH7, DNAJC12, DPP4, DTL, DUSP2, DUSP4, DYDC1, DYDC2, E2F7, EBF4, EFCAB10, EFS, ELAPOR1, ELF5, EMP1, ENPP3, EPHX4, EPPIN, ERCC6L, ERLN, ERN2, ERP27, ESAM, F3, FAM3D, FBP1, FCGBP, FCMR, FER1L6, FOLH1, FOXA3, FOXJ1, FUOM, FUT6, GABRE, GABRP, GAL3ST2, GCNT3, GCNT4, GEM, GJB1, GLI2, GLIPR2, GLYATL2, GMNC, GNA14, GNG4, GNLY, GPR183, GPRC5B, GSDMB, GSDMC, GSTA1, GSTA2, HAPLN3, HCK, HDAC9, HGD, HID1, HLA-DMB, HLA-DRB1, HNMT, HOATZ, IGF2, IL19, IP6K3, IRAK2, ITGB2, ITLN1, KAZALD1, KCNE3, KCNK15, KLK10, KLK11, KLK12, KLK13, KLK14, KRT4, KRT6B, KRT7, LAG3, LCK, LCN2, LHFPL7, LIF, LMCD1, LOX, LRRC26, LRRIQ1, LRRN1, LTF, LYPD2, LYZ, MARCKSL1, MCIDAS, MDK, MESP1, MFAP2, MMEL1, MOGAT2, MSLN, MSMB, MT3, MTFR2, MTNR1A, MUC12, MUC16, MUC21, MUC5AC, MUC5B, MYCL, MYRF, NCAPH, NCCRP1, NCMAP, NEK2, NFE2, NKX3-1, NPW, P2RY6, PADI1, PADI2, PAPSS2, PAQR4, PCDH20, PCDHAC2, PCDHB11, PDE1A, PDK4, PECAM1, PEG10, PGCKA1, PHGR1, PI3, PIGR, PLAC8, PLEKHS1, PLK4, PON3, PPARG, PPP1R16B, PPP1R9A, PRDM1, PRKAR2B, PRKCB, PSCA, PTGFR, PTH2R, RAB37, RAB3D, RAD54L, RARRES1, RASSF4, RDH10, RGS17, RGS7BP, RHOH, RIBC2, RIMS1, RNASE1, RNF39, RRM2, RSPH9, S100A9, S100P, SACK1D, SCGB1A1, SCGB3A1, SCNN1B, SCNN1G, SELPLG, SERPINA11, SERPINB11, SERPINB3, SFRP2, SHISA2, SHISAL2A, SLAMF7, SLC10A5, SLC13A2, SLC16A2, SLC16A9, SLC28A3, SLC44A4, SLC45A3, SLC4A4, SLC5A1, SLC5A8, SLC60A1, SLC6A14, SLC6A20, SLC9A2, SLCO2A1, SLCO4C1, SLPI, SLURP2, SMIM31, SMIM35, SMPD3, SNX31, SPAG6, SPDEF, SPEF1, SPINK5, SPRR2A, SPRR3, STEAP1, STEAP4, STMND1, SUSD2, TACR1, TCEA3, TCIM, TCN1, TCN2, TEKT1, TENT5C, TFF1, TFF3, TFPI2, TGM2, TLL1, TLR4, TLR5, TMC5, TMEM213, TMEM238L, TMEM45A, TMEM71, TMEM92, TNFRSF18, TNFSF15, TNIP3, TNNT3, TOX, TOX3, TSPAN8, TTLL10, TTLL9, UGT2A1, UPK1B, UPK3B, VEGFC, VGLL1, VMO1, VSIG10L2, VSIG2, WFDC2, WFDC6, YPEL1, ZMYND10, ZNF467

Column: media-3.xlsx-secretory_2-gene
Genes (593): A2ML1, ABCA13, ABCC6, ABCC9, ABCG2, ABLIM3, ACE, ACE2, ACKR2, ACSL5, ACTBL2, ACY3, ADAM28, ADGRF5, ADGRV1, ADH1C, ADM2, ADPRH, ADRA2A, AGR2, AKAP12, ALDH1A3, ALOX5, ALPL, ANG, ANKRD36C, ANPEP, ANTXR1, ANXA9, APOBEC3A, APOL4, AQP5, AR, ARG2, ARHGDIB, ARHGEF38, ARID5A, ASAP3, ASB2, ASPG, ASS1, ATP10B, ATP12A, ATP13A4, ATP6V1B1, ATP6V1C2, AXIN2, B3GALT5, B3GNT3, B3GNT6, B3GNT7, BATF, BCAT1, BCL2A1, BCL2L14, BCL2L15, BDNF, BIRC3, BNIP5, BPIFA1, BPIFA2, BPIFB1, BPIFB2, BST2, C11orf91, C15orf62, C16orf89, C17orf107, C1S, C1orf115, C2, C3, C4A, C4B, C4BPA, C4BPB, C5AR2, CA8, CADPS2, CAPN13, CAPN5, CAPN8, CATSPERB, CCDC69, CCDC80, CCDC9B, CCL20, CCNJL, CCNO, CD163L1, CD55, CD74, CD83, CDC42EP2, CDC42EP5, CDC6, CEACAM1, CEACAM5, CEACAM6, CEACAM7, CELF2, CERCAM, CERS4, CES1, CFB, CFI, CFTR, CHL1, CHP2, CHRM3, CHRNA7, CHST4, CIITA, CLCF1, CLDN10, CLDN22, CLDN3, CLDN9, CLEC7A, CLIC3, CLIC5, CLIC6, CMPK2, CNGA1, COXFA4L3, CP, CPM, CRABP2, CRACR2A, CRACR2B, CREB3L1, CREB3L2, CRYM, CSF1, CSF3, CST6, CTSC, CTSF, CX3CL1, CXCL1, CXCL17, CXCL2, CXCL3, CXCL5, CXCL6, CXCL8, CXXC4, CYBRD1, CYP1B1, CYP2A13, CYP2A6, CYP2B6, CYP2F1, CYP2J2, CYP4Z1, DDO, DEFB1, DEPP1, DGKI, DHRS9, DKK1, DNAH5, DNAJB9, DNAJC12, DOC2B, DPP4, DUOX2, DUOXA2, DUSP10, DUSP2, DUSP4, DUSP8, E2F5, EBF4, EBI3, EDN1, EFHD1, EFS, EGR4, ELAPOR1, ELF5, ENPP3, ENPP4, ENTPD8, EPHX4, ERN2, ERP27, ESAM, EVA1A, EXOC3L4, FAM171B, FAM181A, FAM20A, FAM221B, FAM222A, FAM3D, FBLN2, FBP1, FCGBP, FER1L6, FKBP11, FMO3, FOLH1, FOLR1, FOXA3, FSTL1, FUOM, FUT2, FUT3, FUT6, FYB2, FZD8, GABRE, GABRP, GAL3ST2, GALNT14, GALNT5, GBP4, GCNT3, GCNT4, GDA, GDPD3, GEM, GJB1, GLIPR2, GLIS3, GLYATL2, GMNC, GNA14, GNE, GPR160, GPR176, GSDMB, GSDMC, GSTA2, HAPLN3, HCK, HDAC9, HEG1, HERC5, HGD, HID1, HK2, HLA-B, HLA-DMA, HLA-DMB, HLA-DOA, HLA-DPA1, HLA-DPB1, HLA-DQA1, HLA-DQA2, HLA-DQB1, HLA-DRA, HLA-DRB1, HLA-DRB5, HLA-F, HMGCS2, HMOX1, HNMT, HOPX, HP, HPSE, HS3ST1, HS3ST3B1, HSD17B2, HSH2D, HSPA6, HVCN1, ICAM1, IDO1, IFI27, IFI44L, IFI6, IFIT1, IFIT2, IFIT3, IFITM1, IFITM2, IGFBP3, IL12A, IL17C, IL19, IL1A, IL1B, IL1R1, IL32, IL34, IL6, INHBA, IQGAP2, IRAK2, IRAK3, ITGB2, IVL, IYD, KAZALD1, KCNE3, KCNK15, KCNK5, KCNQ1, KDR, KLK10, KLK11, KLK12, KLK14, KMO, KRT23, KRT6B, KRT7, KRT78, KRT81, KRT86, KRTAP3-1, KSR1, KYNU, LAG3, LAMA4, LAMB3, LAMP3, LCN12, LCN2, LIF, LIFR, LIMCH1, LIMD2, LIPG, LIPH, LMCD1, LOX, LPCAT1, LRG1, LRRC26, LRRN1, LTF, LY6E, LY6K, LYNX1, LYPD2, LYZ, MACC1, MAL, MARCKSL1, MCIDAS, MCTP1, MDK, MEF2C, MESP1, MFSD6L, MGAM, MGAT4A, MMP15, MMP7, MOGAT2, MRAS, MS4A8, MSLN, MSMB, MT1M, MT3, MTNR1A, MUC1, MUC13, MUC15, MUC16, MUC21, MUC4, MUC5AC, MUC5B, MUCL1, MX2, MYEOV, MZB1, NCCRP1, NCMAP, NEURL3, NFE2, NHERF2, NR3C2, NRIP3, NRXN3, NT5E, OASL, OR2I1, OSBP2, P2RY6, PADI2, PAM, PAPSS2, PAQR4, PARM1, PCDH20, PDE1A, PDE8B, PDGFRL, PDIA5, PDK4, PDZK1IP1, PECAM1, PEG10, PF4V1, PGCKA1, PGLYRP4, PHACTR3, PI3, PIGR, PIP, PLEKHG7, PLEKHS1, PODXL, PON3, PPP1R16B, PPP1R9A, PRDM1, PRDM8, PRKAR2B, PRKCB, PROM1, PRR5L, PRRX2, PRSS22, PRSS23, PSCA, PTGES, PTGFR, PTGS2, PTH2R, PTPRH, PXDN, QPCT, QPRT, RAB37, RAB3D, RAI14, RAMP1, RARRES1, RASSF4, RCAN1, RCN3, RDH10, RFTN1, RGS17, RGS7BP, RHOBTB3, RHOH, RHOU, RIMS1, RNASE1, RNASE4, RND1, RNF183, RNF208, RNF223, RSAD2, S100A7, S100A8, S100A9, S100P, SAA1, SAA2, SAA4, SACK1D, SAMD4A, SCEL, SCGB1A1, SCGB3A1, SCNN1B, SCNN1G, SECTM1, SEL1L3, SELENOM, SELPLG, SEMA3B, SEMA3E, SEMA4G, SERPINA1, SERPINA11, SERPINA3, SERPINB11, SERPINB3, SERPINB7, SERPING1, SHB, SHISA2, SLAMF7, SLC10A5, SLC12A8, SLC13A2, SLC15A1, SLC16A9, SLC26A4, SLC2A6, SLC31A1, SLC34A2, SLC35C1, SLC41A2, SLC44A4, SLC46A3, SLC49A3, SLC4A4, SLC5A1, SLC5A8, SLC60A1, SLC6A14, SLC6A20, SLC9A2, SLC9A4, SLCO1B3, SLCO4C1, SLPI, SLURP2, SMIM31, SOCS2, SOX5, SPDEF, SPNS2, SPNS3, SPRR1B, SPRR2A, SPRR2E, SPRR3, SRD5A3, ST3GAL4, ST6GALNAC5, STEAP1, STEAP4, SULT1B1, SULT1C2, SUSD2, SYTL5, TACR1, TAGAP, TBXAS1, TCEA3, TCIM, TCN1, TCN2, TENT5C, TFF3, TFPI2, TGFB2, TGM2, TLL1, TLR2, TLR4, TLR5, TMC5, TMC6, TMEM125, TMEM140, TMEM156, TMEM176A, TMEM176B, TMEM178A, TMEM213, TMEM217, TMEM238L, TMEM45A, TMEM71, TMEM86A, TMEM92, TMPRSS13, TMPRSS3, TNC, TNFAIP2, TNFRSF10C, TNFRSF11A, TNFRSF18, TNFRSF6B, TNFSF13B, TNFSF15, TNIP3, TNNC1, TOX, TOX3, TRIM31, TSPAN8, TTC39A, TTYH3, UPK2, UPK3B, VASN, VGLL1, VMO1, VNN1, VNN2, VSIG10L2, VSIG2, VSTM2L, WFDC2, XAF1, XBP1, ZG16B, ZNF594
